Paper: PMC3734798
Gene lists read by software from the paper's tables and supplementary files (Rummagene). Names were converted to human gene symbols, whatever the organism studied; row order is not kept.

Column: v1.xml-Table_1-Unnamed_0
Genes (44): ADARB1 ARNT2 BTAF1 CAMK2A CAMK2B CAMK4 CAMKK2 CDK5 CELF2 CELF3 CPSF2 CPSF6 CRTC1 DPF1 ENC1 ERH GTF2H1 HNRNPA0 HNRNPD HNRNPH1 MAPK10 MLLT11 MYT1L NCOA5 NCOR1 NOVA2 PARN PHYHIP PNMA1 PRKCG PSMC3 PSMC5 PSMD11 PURB RBFOX1 RBFOX3 RBMX SATB1 SMARCB1 SMU1 SYNE1 TBR1 WBP11 ZNF483
